Paper: PMC8894895
Gene lists read by software from the paper's tables and supplementary files (Rummagene). Names were converted to human gene symbols, whatever the organism studied; row order is not kept.

Column: fped-10-808103.nxml--Unnamed_1
Genes (9): CXCL9 CD4 CCL15 CD163 TLR9 CR2 CXCL10 TBXT MMP3
